Source: Rummagene, which extracts columns of genes from supplementary tables. Genes are given as human symbols even where the study used another organism, and not in the table's order.

Genes (5): TP53, CDKN2A, SMAD4, KRAS, TTN
Column: CAM4-12-733.nxml--Gene_mutated
Caption: multiple aspects should be explored for downstream analyses. In the larger scheme, TMB (Figure **1**)  Independent test between subtype and mutationKRASTP53SMAD4TTNCDKN2A

Genes (20): LIPT1, SLC25A35, MFNG, TRAF1, FIG4, SLC26A11, ST3GAL2, DENND4B, INTS6L, NSUN6, WDR37, TTC13, TRAF5, KIAA0513, CAMTA2, GPSM3, UPK2, ZMAT1, WASHC2C, MICAL1
Column: CAM4-12-733-s001.docx-0-Gene_mRNA
Caption: mRNA, miRNA, lncRNA, and methylation features got for clustering could be found in Tables **S1**  Table S1 Table S2 Table S3 Table S4 Table S5 Table S6  Click here for additional data file

Genes (20): HSPA5, RAB11A, CDKN2A, RELA, RAB7A, VEGFA, HSP90AB1, EIF2S1, ERBB2, CTSD, GAPDH, SQSTM1, RAB5A, BAG3, MAP1LC3B, DDIT3, BCL2L1, RHEB, MAPK3, FADD
Column: CAM4-12-733-s001.docx-4-Unnamed_0
Caption: mRNA, miRNA, lncRNA, and methylation features got for clustering could be found in Tables **S1**  Table S1 Table S2 Table S3 Table S4 Table S5 Table S6  Click here for additional data file

Paper: PMC9844610
